Paper: PMC7645044
Source: Rummagene, which extracts columns of genes from supplementary tables. Genes are given as human symbols even where the study used another organism, and not in the table's order.

Column: fimmu-11-590261.nxml--TRP_Channel
Caption: expression and functionality on neurons is significantly altered depending on the inflammatory condition ( **Table 1**)  Pro- and anti-inflammatory TRP channel functions in inflammatory conditionsTRPV1TRPV4TRPM3TRPM8TRPA1
Genes (5): TRPA1 TRPM8 TRPM3 TRPV4 TRPV1
